Gene lists read by software from the paper's tables and supplementary files (Rummagene). Names were converted to human gene symbols, whatever the organism studied; row order is not kept.

Genes (6): SELPLG, NRG1, PTGES2, APP, APLP2, APLP1
Column: v1.xml-Table_2-Name

Genes (7): APP, PSEN1, BRI3, F2RL3, PRNP, CCS, PLSCR1
Column: v1.xml-Table_3-Name

Paper: PMC3691103
